Gene lists read by software from the paper's tables and supplementary files (Rummagene). Names were converted to human gene symbols, whatever the organism studied; row order is not kept.

Genes (83): TICAM2, TLR6, IRAK2, CCL2, CSF2, TNFRSF10B, TNFRSF1A, NFKB1, EGFR, CSF1, BCL3, RIPK1, REL, RELA, TLR2, TRAF2, BCL2A1, TLR4, MAP3K1, NFKBIB, TLR3, CASP1, EGR1, PSIP1, BCL10, TNFAIP3, TNFRSF10A, AGT, STAT1, IL1A, LTBR, IL1R1, IKBKE, FADD, TRAF6, IFNG, TIMP1, TLR1, BIRC3, CSF3, IRF1, TNFSF10, TBK1, NOD1, RELB, MYD88, CCL5, IKBKG, CARD11, CFLAR, IFNA1, ICAM1, NFKBIE, CD27, RHOA, CHUK, IKBKB, HMOX1, NFKBIA, NFKB2, CXCL8, FASLG, LTA, IL1B, IL10, BIRC2, MALT1, F2R, TNFSF14, ATF1, AKT1, BCL2L1, TICAM1, JUN, FOS, TNF, IRAK1, ELK1, CASP8, RAF1, CD40, TRAF3, TLR9
Column: mmc2.xls-Sheet1-Unnamed_3
Caption: by shPromA. We examined the transcription level of 86 NF-κB-driven genes, including IFN genes (**Table S1**)  Table S1. 86 NK-κB Driven Genes

Paper: PMC6111070
